Paper: PMC12309718
Gene lists read by software from the paper's tables and supplementary files (Rummagene). Names were converted to human gene symbols, whatever the organism studied; row order is not kept.

Column: noaf015_suppl_supplementary_material.docx-7-Gene
Genes (20): TERT, MYCN, MDM4, TP53, MYC, RB1, MET, PDGFRA, CCND1, EGFR, CDK6, GLI2, PPM1D, PTEN, CCND2, SMARCB1, NF1, MDM2, CDK4, PTCH1
